Paper: PMC12492693
Gene lists read by software from the paper's tables and supplementary files (Rummagene). Names were converted to human gene symbols, whatever the organism studied; row order is not kept.

Column: 12866_2025_4405_MOESM1_ESM.docx-1-Sample_code
Genes (11): ATP5PF, F10, F11, F12, F2, F3, F5, F7, F8, F9, MAMLD1
